Paper: PMC10654078
Source: Rummagene, which extracts columns of genes from supplementary tables. Genes are given as human symbols even where the study used another organism, and not in the table's order.

Column: msystems.00467-23-s0007.docx-3-Unnamed_0
Caption: enriched in TNs, 31 (approximately 94%) species belonged to the phyla Bacteroidetes and Firmicutes (**Table S1**)  msystems.00467-23-s0007.docxTables S1 to S6  Click here for additional data file
Genes (12): CCL11, CCL20, CCL25, CD8A, CXCL10, CXCL11, CXCL9, IL18, MMP10, TNF, TNFRSF9, TNFSF11
